Paper: PMC3747325
Gene lists read by software from the paper's tables and supplementary files (Rummagene). Names were converted to human gene symbols, whatever the organism studied; row order is not kept.

Column: 10072_2012_Article_1236.nxml--Gene
Caption: Müller cells of passage 4 were seeded (5 × **1**)  Primer sequences of mouse TLRs and GAPDH for Real-time RT-PCRGAPDHTLR1TLR2TLR3TLR4TLR5TLR6TLR7TLR8TLR9TLR11TLR12TLR13
Genes (10): GAPDH, TLR1, TLR2, TLR3, TLR4, TLR5, TLR6, TLR7, TLR8, TLR9
